Gene lists read by software from the paper's tables and supplementary files (Rummagene). Names were converted to human gene symbols, whatever the organism studied; row order is not kept.

Genes (7): FOXO3 GLI2 ISLR NFKB1 PAX5 PDHB SOD1
Column: 12864_2023_Article_9315.nxml--Gene_Symbol
Caption: Fold increase in liver of Kashmir favorella liver and spleen is given in Table **2**  Top DE genes in spleen and liver samples – RNA-Seq multi group comparisonGLI2PDHBSOD1-ISLRPAX5NFKB1FOXO3

Paper: PMC10127038
